Gene lists read by software from the paper's tables and supplementary files (Rummagene). Names were converted to human gene symbols, whatever the organism studied; row order is not kept.

Genes (7): BAX BCL2 BCL2L1 CASP3 CASP9 CFLAR FAS
Column: TVSM_11_2262250.nxml--Gene
Caption: CASP3, CASP9, and CFLAR with real-time PCR (qPCR). As shown in Figure 4b and **Table 2**  Results of the one-way ANOVA and Tukey’s multiple comparison tests of mRNA expression of apoptosis-associated genes by real-time PCR performed on bovine neutrophils stimulated with various mastitis-causing pathogensBAXBCL2BCL2L1FASCASP3CASP9CFLAR

Paper: PMC10569347
